Paper: PMC5039637
Gene lists read by software from the paper's tables and supplementary files (Rummagene). Names were converted to human gene symbols, whatever the organism studied; row order is not kept.

Column: srep34328-s1.xls-Sheet1-Unnamed_2
Caption: Supplementary Table S1
Genes (344): ABAT, ABCA1, ABCB1, ABCC1, ABCG1, ABCG5, ABCG8, ACACB, ACHE, ACOT1, ACOT4, ACOT7, ACSM1, ACSM2B, ADA, ADCY1, ADCY4, ADH1B, ADK, ADORA2A, ADORA2B, ADRA1A, ADRA1D, ADRA2A, ADRA2B, ADRA2C, ADSL, AGMAT, AGPS, AHCY, AHR, AICDA, AKR1B1, AKR1C2, AKR1C3, AKR1D1, AKT1, ALB, ALDH1A3, ALDH1B1, ALDH2, ALDH3A1, ALDH3A2, ALDH3B1, ALDH3B2, ALDH7A1, ALDH9A1, AMD1, ANPEP, AOC2, AOC3, APAF1, APOE, APRT, ATM, AVP, AZIN1, B2M, BCHE, BDNF, BIRC5, CA1, CA2, CASP3, CASP8, CASP9, CCL2, CCN2, CCNA2, CCND1, CCNE1, CD1B, CD1C, CD1D, CD4, CDK2, CDK6, CES1, CFTR, CHAT, CHDH, CHKA, CHRM5, CHUK, CPT2, CREB1, CSF2, CXCL10, CYB5A, CYP19A1, CYP1A1, CYP1A2, CYP1B1, CYP2A13, CYP2A6, CYP2B6, CYP2C19, CYP2C8, CYP2C9, CYP2D6, CYP2F1, CYP3A4, CYP4B1, DAO, DECR1, DHCR24, DHFR, DHRS3, DHRS9, DNMT1, DPYD, DRD2, DRD3, EGFR, EGR1, EIF2AK3, ESR2, F10, F11R, F2, FAAH, FABP1, FABP3, FABP4, FAR1, FAR2, FASN, FFAR1, FFAR2, FOS, FPGS, FURIN, FZD8, GABBR1, GABBR2, GABRA1, GAD1, GAD2, GATM, GCG, GCGR, GDI1, GDI2, GDNF, GGPS1, GJA1, GLA, GLO1, GLTP, GLYAT, GNPAT, GPS1, GRIN1, GRK5, GSK3B, GSN, GSR, GSTA1, GSTM1, GSTP1, HDAC6, HIF1A, HMGB1, HMOX1, HRAS, HRH2, HSD11B1, HSD11B2, HSD17B10, HSD17B3, HSP90AA1, HSPA4, HSPD1, HTR1B, HTR1D, HTR2A, ICAM1, IGLL5, IL12A, IL2, IL6, INS, JUN, LCT, LMNA, LPAR2, LPL, LPO, LRAT, LSM1, LSM2, LSS, LTC4S, MAOA, MAOB, MAPK3, MBOAT4, MGAM, MMP2, MMP9, MPO, MRI1, MTAP, MTHFR, MTHFS, NFE2L2, NFKB2, NFKBIA, NFKBIB, NMB, NMT1, NOS1, NOS3, NOTCH2, NOX1, NPC1L1, NPS, NPY1R, NPY2R, NPY5R, NR1H2, NR1H3, NR1I2, NR1I3, NR3C1, NR3C2, NT5C1A, NT5C2, NT5E, OAZ1, ODC1, OXSM, P2RX1, P2RX4, P2RX7, P2RY1, P2RY2, PAOX, PARG, PARP1, PCLAF, PCSK1, PCYT2, PDE4A, PDYN, PECR, PFKM, PHOSPHO1, PIGG, PKLR, PLA2G1B, PLA2G2A, PLA2G2E, PLD1, PLD2, PNMT, PON3, PPARA, PPARG, PPP1R1B, PPT1, PRDX5, PRKACA, PRKACB, PRKCA, PTAFR, PTGR2, PTGS2, PTH, PTK2, PTPN2, RAB9A, RARG, RB1, RBP2, RBP4, RDH10, RDH11, RDH12, RDH8, RELA, RETSAT, RIDA, RPS6KA3, RXRA, RXRG, RYR2, SAT1, SCD5, SEC11C, SI, SLC19A1, SLC19A2, SLC19A3, SLC22A1, SLC22A11, SLC22A2, SLC22A5, SLC29A3, SLC2A1, SLC44A1, SLC5A2, SLC5A7, SLC6A2, SLC6A3, SLC6A4, SLCO1B1, SMAD3, SMS, SMUG1, SOAT1, SRC, SRD5A2, SREBF2, SRM, SULT1A1, TAC1, TBXA2R, TDG, TF, TGFB1, TKT, TNF, TP53, TPK1, TRPA1, TRPM8, TRPV1, TRPV3, TYMP, TYMS, TYR, UGT1A10, UGT1A3, UGT1A6, UGT1A7, UGT1A8, UGT1A9, UGT3A1, UNG, UPP1, UPP2, UPRT, UST
